Source: Rummagene, which extracts columns of genes from supplementary tables. Genes are given as human symbols even where the study used another organism, and not in the table's order.

Genes (7): CHST3, CPM, GRP, NDC80, PDGFB, PGR, UROD
Column: ijerph-19-00489.nxml--Symbol; ijerph-19-00489.nxml--Variable
Caption: we studied the relationship among multiple independent variable matrices and the dependent variable matrix. **Table 10**  The regression analysis of GPUAPGRUPDCPMECUHECITWRDORTSSMTSISGRPTIPHSD

Paper: PMC8745024
